Gene lists read by software from the paper's tables and supplementary files (Rummagene). Names were converted to human gene symbols, whatever the organism studied; row order is not kept.

Genes (219): A2ML1, ABAT, ABCA12, ABCC11, ABCC12, ABCC3, ACADSB, ACSM1, ADAMTS15, ADGRG6, ADGRV1, AFF3, AGR2, AGR3, AKR1B15, AKR1C2, ALDH3B2, ALOX15B, ANKRD30A, ANXA9, APOD, AQP3, AR, ARHGEF38, ARSG, ART3, ATP13A4, ATP13A5, AZGP1, BCL11A, BCL2, BIRC5, BPIFB6, C5AR2, CA12, CALML5, CAPN13, CAPN8, CASP14, CBX2, CCDC170, CCDC74A, CCDC74B, CCL28, CDCA7, CDK12, CEACAM6, CELSR1, CFAP91, CISD3, CLCA2, CLDN8, CLSTN2, CLU, CMYA5, CNTNAP2, COL11A1, CPA4, CRYAB, CSAG1, CT83, CXCL14, CXCL17, DCPH1, DEGS2, DHRS2, DNAJC12, DNALI1, DSC2, DSC3, ELAPOR1, ELN, ERBB2, ERBB4, ESR1, EVL, F7, FABP7, FBN2, FDCSP, FGF2, FGFR2, FOXA1, FOXC1, FSIP1, FUT3, GATA3, GFRA1, GLYATL2, GRB7, GREB1, GREP1, GSDMB, HMGCS2, HPGD, HSD17B2, IDO1, IGF1R, IGF2, IL6ST, INAVA, INPP5J, IRS4, IVL, IYD, JCHAIN, KCNG1, KCNK5, KIAA0319, KLHDC7B, KRT16, KRT19, KRT6A, KRT81, KRT83, LBP, LCN2, LONRF2, LRRC26, LTF, LY6D, MAB21L4, MAGEA12, MAGEA3, MAGEA6, MAPT, MARCO, MED1, MIEN1, MISP, MKRN3, MLPH, MMP12, MMP7, MPV17L, MUCL1, MYBL2, MYBPC1, NAT1, NEUROD2, NR2E3, NXNL2, ONECUT2, ORM1, ORM2, ORMDL3, PARD6B, PAX9, PCGF2, PCSK6, PGAP3, PGR, PI3, PIGR, PIP, PNMT, PPP1R14C, PPP1R1B, PRR15, PSAT1, PSCA, REEP6, RERG, ROPN1, ROPN1B, S100A7, S100A7A, S100A8, S100A9, S100B, SACK1D, SCUBE2, SERHL2, SFRP1, SHC4, SLC16A6, SLC39A6, SLC4A8, SLC7A8, SLPI, SOX10, SOX11, SPDEF, SPDYC, SPEM3, SPRR1A, SPRR1B, SRCIN1, STAC2, STARD3, STC2, STX19, SULT1C3, SUSD3, SYNM, TBC1D9, TCAP, TDRD12, TFAP2B, TFF1, TFF3, THSD4, TMC5, TMEM31, TMEM45B, TMPRSS4, TRPV6, TSPAN16, TTC6, TTLL6, UGT1A4, UGT2B11, UGT2B28, VGLL1, XBP1, ZBTB16, ZNF552, ZNF703, ZPBP2
Column: media-2.xlsx-Sheet1-Gene_id; media-2.xlsx-Sheet1-Gene_name
Caption: differentially expressed genes (Extended Table 2), we generated a list of 293 genes (see **Supplementary Dataset 1**)

Paper: PMC10723508
